Paper: PMC12977879
Source: Rummagene, which extracts columns of genes from supplementary tables. Genes are given as human symbols even where the study used another organism, and not in the table's order.

Column: 12917_2026_5322_MOESM2_ESM.xlsx-Sheet_1_-_MDM_TvsC_vs_AM_TvsC_D-Unnamed_2
Genes (956): AARS1 ABCC5 ABHD13 ABHD8 ACAA1 ACACB ACBD3 ACHE ACOD1 ACOT9 ACOX1 ACSS2 ADAM10 ADAM33 ADAMTS4 ADAP2 ADCY3 ADD2 ADGRG2 ADIPOR1 ADORA2A ADPRH AEBP2 AFAP1L2 AFG2B AGFG2 AGGF1 AIM2 ALAD ALAS1 ALDH18A1 ALDH6A1 ALG11 ALKBH3 ANKRD13A ANKRD13B ANKRD24 ANKRD39 ANP32E ANXA13 AP1AR AP1B1 APEX2 APLP2 APOL6 AR AREG ARF3 ARG2 ARHGAP42 ARHGEF10L ARID2 ARID5A ARID5B ARL5C ARL6IP5 ARMC8 ARMH3 ARRDC3 ARVCF ASAP1 ATF6 ATG16L2 ATG5 ATIC ATMIN ATOSB ATP7B ATXN7L1 AZIN2 B3GNT7 B4GALT1 BABAM2 BAD BAHD1 BAZ1A BAZ2A BBS2 BCL2L1 BCOR BICDL1 BID BPGM BRD8 BRPF3 BSDC1 BTK BUB1 C2CD2 C8orf82 CACTIN CACYBP CADPS2 CALM2 CAMTA1 CAPN1 CARM1 CASP7 CASZ1 CATSPERQ CBFB CBL CCDC191 CCDC32 CCDC40 CCDC68 CCDC86 CCDC87 CCDC9 CCL22 CCND2 CCND3 CCNE1 CCSAP CCT6B CD200 CD244 CD2AP CD40 CD58 CD7 CD70 CD80 CD83 CDC37 CDK13 CDK16 CEBPE CEBPG CENPN CEP290 CEP43 CEP44 CEP89 CERS2 CERS4 CETN3 CFAP91 CFAP97 CFDP1 CGAS CHD4 CHD6 CHIC1 CHMP7 CIITA CLASP1 CLBA1 CLCN3 CLDN23 CLTB CMIP CMPK2 CMTR2 CNRIP1 COBL COL5A2 COL5A3 COPZ2 COQ7 CPM CPNE2 CPNE9 CREM CRLF1 CROCC CRYL1 CSF2 CSF3 CSGALNACT2 CSK CSPP1 CTDNEP1 CTPS2 CTTNBP2NL CUEDC1 CUL3 CXCL8 CXXC5 CYB5R1 CYP2S1 CYRIA CYTH3 DBX2 DCAF17 DCP2 DCXR DDHD2 DDX1 DDX19B DDX23 DDX59 DDX60L DENND4A DERL1 DESI2 DEUP1 DFFA DFFB DGUOK DHRS1 DHRS9 DHX35 DHX58 DIP2B DISC1 DLGAP3 DLL4 DLX2 DMTF1 DNAJA4 DNAJB14 DNAJB5 DNLZ DNMT3A DNPEP DOCK10 DRC3 DTWD1 DTX3L DUS2 DUSP10 DVL3 DYRK2 EBI3 EDEM3 EGFR EHBP1 EIF2AK2 EML1 ENG ENTREP3 EPG5 EPHB4 EPSTI1 ERICH1 ERMAP ESCO1 ETV4 ETV6 EXOSC5 EXPH5 EXT1 EXTL3 FADS2 FAHD1 FAM107B FAM117A FAM117B FAM131A FAM91A1 FANCC FANK1 FBL FBRS FBXO33 FBXO39 FBXO7 FBXO9 FCER1A FEM1C FGD1 FGD4 FGD5 FKBP14 FKBP4 FLT1 FLYWCH1 FN1 FNDC3A FOXK1 FOXM1 FOXN2 FOXO3 FRMPD4 FXYD6 FZD4 FZD5 G0S2 G2E3 G3BP1 GABPB1 GADD45B GALNT1 GALNT7 GAMT GATA3 GBP5 GCC2 GGA3 GNA13 GNAQ GNL1 GORASP1 GPCPD1 GPR132 GPR171 GPR176 GPR183 GRSF1 GSE1 GTF2E1 GTF3C1 GTPBP8 GUCY1A1 HCN3 HDAC1 HDHD3 HELB HELZ2 HERC1 HERC5 HERC6 HIP1R HIPK2 HIVEP1 HK1 HMGCS1 HMOX2 HNRNPA0 HORMAD2 HPF1 HSD11B1L HSD17B12 HSD17B14 HUS1 HYI IARS1 ICA1 ICA1L ICAM1 ICAM4 ICAM5 ID2 IDH3A IFI35 IFI44 IFI44L IFIH1 IFIT2 IFIT3 IFITM5 IFNB1 IFNGR1 IFT80 IGSF3 IKZF1 IL15 IL15RA IL18R1 IL20 IL21R IL4R IL6 IMPDH1 INHBA INPP1 INPP5A INPP5D INSIG1 INSYN2A INTS6 IQGAP1 IRAG2 IRF7 IRF9 ISG15 ISOC2 ITGB1 ITGB8 ITPR3 ITPRIPL2 IZUMO4 JAG1 KCNAB2 KCNK6 KCTD12 KCTD14 KCTD17 KDM5A KHDRBS1 KIAA0753 KIAA0825 KIF1C KIFBP KIRREL1 KLF10 KLHL20 KLHL25 KLRG1 KPNA3 KRI1 L3MBTL2 L3MBTL3 LAGE3 LARP7 LATS2 LCORL LDHB LITAF LMBR1L LMBRD2 LMNB2 LPAR1 LPCAT1 LPXN LRATD2 LRBA LRP12 LRRC57 LSM14A LSR LTB4R LUZP1 MAGIX MALT1 MAML3 MAN1A2 MANBAL MAP2K2 MAP3K11 MAP3K14 MAP3K6 MAP4K5 MAPK1 MAPK13 MAPKAPK2 MARCHF1 MARK3 MAST2 MBD3 MCC MCL1 MCM4 MDM2 MED12L MED17 MEF2D MEFV MEST MEX3C MFAP3 MFNG MIB1 MICALL1 MIDEAS MIER1 MIGA2 MINDY1 MINPP1 MKLN1 MLKL MLLT1 MLYCD MOB3A MOCS1 MON1B MORN5 MOV10 MPDZ MPP7 MPZL1 MRI1 MRPL14 MRPS9 MRTFA MSC MT1HL1 MTA2 MTCH2 MTCL2 MTF1 MTFR1L MUTYH MX1 MYH9 MYO1C MYO1E NADK2 NANP NANS NAP1L1 NAPEPLD NAV1 NBEAL1 NCAPH NCBP3 NCF1 NDEL1 NDRG1 NECAP1 NECAP2 NECTIN2 NEK10 NEK4 NEURL3 NFATC2 NFATC3 NFE2L3 NFKBIL1 NHEJ1 NIPAL1 NIPSNAP3A NKAP NKTR NME3 NME8 NMI NOS2 NOTCH4 NPHS1 NR1D2 NR4A2 NRM NSD2 NT5DC3 NUCB2 NUDT4 NUF2 NUFIP1 NUMA1 NUMB NUTM1 NXF1 OAS1 OAS2 OAS3 OASL OCEL1 OGG1 OPHN1 OPRK1 ORC2 OSBPL3 OSBPL6 OSBPL8 OSGIN2 OTULINL P2RY13 PACRGL PAK4 PALLD PALM2AKAP2 PAQR7 PARP14 PARP15 PARP9 PATJ PBX3 PCDHAC2 PCK2 PCNX4 PDCD5 PDE7A PDHX PDLIM4 PDP1 PDRG1 PDS5A PDS5B PEMT PEX2 PGRMC2 PGS1 PHLDB1 PHTF2 PIAS3 PIGA PIGV PIK3AP1 PIK3CB PIK3R3 PIKFYVE PIM2 PITRM1 PJA2 PKMYT1 PLAU PLCL2 PLEK PLEKHA1 PLEKHA3 PLEKHG2 PLEKHG3 PLEKHM3 PNKD POFUT1 POGLUT1 POLE POLI POLR1A POLR2I PPM1A PPM1K PPP1CC PPP1R12C PPP1R14B PPP1R18 PPP1R21 PPP1R3B PPP1R3D PPP1R9A PPP2R5B PPTC7 PRELID2 PREPL PRICKLE3 PRKCD PRMT1 PRORP PROSER2 PRPF3 PRPF40A PRR14 PRR5L PRR7 PRRG4 PSMA6 PSMB8 PSMB9 PSMD9 PSPH PSTPIP2 PTAR1 PTCH1 PTGFRN PTPN22 PTPN4 PTPN9 PTPRH PUDP PURA PUS7 PWWP3A PXK RAB12 RAB24 RAB33B RAB5A RAB6A RAB7B RABIF RACGAP1 RAD54B RAD9A RANBP3L RAP1A RAP1GAP2 RAP2B RAPGEF3 RASGRP2 RASGRP3 RASSF3 RASSF4 RASSF5 RAX RBM12 RBM43 RBSN RC3H1 RCC1 RCN3 RDH11 REC8 RELCH RELL1 REST REV3L RFC4 RFX2 RFXAP RGMB RGS14 RHOB RHOBTB2 RHOF RHOG RHOT1 RIF1 RIGI RIN2 RIN3 RIPK2 RNASEL RND1 RNF144B RNF169 RNF213 RNF216 RNF217 RNF41 RNF6 RPAIN RPL22L1 RPL4 RPS6KA1 RREB1 RSAD2 RTN2 RTP4 RUNX1 RUSC1 RYR2 S100PBP SACK1G SAFB SAMD9 SAMD9L SARS1 SAT1 SBDS SBNO2 SCAMP4 SCLT1 SCMH1 SEC23IP SEC24B SELE SEPTIN11 SERGEF SERINC5 SERPINB9 SESN2 SFMBT2 SFXN4 SGIP1 SGO1 SGSH SH3BP4 SH3KBP1 SHQ1 SIGMAR1 SIRAL2 SKI SLAMF1 SLC11A2 SLC12A4 SLC12A6 SLC16A9 SLC1A2 SLC1A5 SLC20A1 SLC22A23 SLC25A22 SLC27A6 SLC2A6 SLC35D4 SLC41A2 SLC4A9 SLC5A6 SLC60A2 SLC9A8 SLF1 SLFN5 SLX4 SMAD6 SMAD7 SMARCD2 SMC6 SMS SNAPC1 SNUPN SNX18 SNX19 SNX30 SOCS2 SOWAHC SP110 SPATA2L SPATS2 SPICE1 SPOP SPRYD7 SPTB SPTLC2 SPTSSA SPX SRF SRGAP1 ST3GAL1 ST6GAL1 STAG1 STAT5A STAT5B STAU1 STK10 STK24 STK25 STK35 STK38 STK4 STRIP1 STX11 STX16 STX18 SUFU SULT1C4 SVIL SWAP70 SYK SYNRG SYT5 SYTL2 TACC1 TAF13 TAF1A TANC2 TARBP2 TASP1 TAX1BP1 TAX1BP3 TBC1D10A TBC1D10B TBC1D4 TBC1D7 TCF3 TCF4 TCHP TCTN1 TDRD3 TEK TENT4A TENT4B TEPSIN TFDP1 TFDP2 TFG THADA THAP2 THNSL1 TICRR TIGD6 TIMCC TIMM13 TIMM21 TLR3 TLR5 TLR7 TLR8 TM2D3 TMEM120A TMEM135 TMEM161A TMEM161B TMEM168 TMEM200B TMEM209 TMEM229B TMEM231 TMEM54 TMEM63B TMPRSS13 TNFAIP2 TNFSF10 TNFSF13B TNFSF9 TNIP3 TNRC18 TNRC6A TNRC6B TNS3 TOB1 TRAF3IP2 TRAPPC3 TRERF1 TRIM14 TRIM22 TRIM25 TRIM32 TRIM35 TRIM36 TRIM47 TRIM69 TRIP10 TRMT5 TSFM TSKS TTC21A TTC5 TTC7A TTLL5 TUBB TUT7 TXNIP TYSND1 UBE2D1 UBE2I UBE2L6 UBE2Z UBE4B UBN2 UBQLN4 UBR5 UHRF2 UQCC2 USF2 USP1 UTRN VARS1 VEPH1 VPS33B VPS45 VSIG1 WARS1 WASHC5 WBP1L WDR12 WDR90 WNT10B WNT8A XAF1 XIAP XPO4 XRCC4 XYLT2 YPEL2 YTHDC2 ZBP1 ZBTB10 ZBTB20 ZBTB32 ZBTB37 ZBTB38 ZBTB44 ZC3H12D ZC3HAV1 ZCCHC2 ZCCHC3 ZFAND3 ZFHX3 ZFP3 ZFP36L1 ZFYVE21 ZFYVE9 ZMYND8 ZNF2 ZNF318 ZNF319 ZNF335 ZNF365 ZNF41 ZNF438 ZNF445 ZNF551 ZNF639 ZNF706 ZNF81 ZNHIT6 ZNRF1 ZPR1 ZSCAN16 ZSWIM6 ZWILCH ZXDC ZYG11B ZZEF1

Column: 12917_2026_5322_MOESM3_ESM.xlsx-Sheet_1_-_MDM_TvsC_vs_AM_TvsC_D-Unnamed_2
Genes (2232): A2ML1 AARS1 AASDH AASDHPPT AATF ABCB8 ABCC5 ABCD4 ABHD13 ABHD8 ABI1 ABI2 ABL1 ABTB1 ABTB2 ACAA1 ACACA ACACB ACBD3 ACHE ACKR3 ACOD1 ACOT9 ACOX1 ACOXL ACSS2 ACTB ACTG1 ACTR1B ACTR2 ACTR8 ADAM10 ADAM17 ADAM23 ADAM33 ADAMTS10 ADAMTS12 ADAMTS3 ADAMTS4 ADAMTS6 ADAP2 ADCY3 ADD2 ADD3 ADGB ADGRG2 ADIPOR1 ADORA2A ADORA2B ADPRH ADSS2 AEBP2 AFAP1L2 AFG2B AFMID AGA AGBL2 AGFG2 AGGF1 AGL AGPAT1 AGPAT5 AHCTF1 AHCYL1 AHCYL2 AIDA AIM2 AK2 AK3 AK8 AKAP11 AKAP13 AKNA ALAD ALAS1 ALDH18A1 ALDH1L2 ALDH3A2 ALDH6A1 ALG11 ALG6 ALKBH2 ALKBH3 ALKBH7 ALOX5 ALS2CL ALX3 AMMECR1L ANGPTL6 ANKRD13A ANKRD13B ANKRD13C ANKRD24 ANKRD39 ANKRD40 ANKRD42 ANKRD54 ANKRD55 ANO10 ANP32E ANXA1 ANXA13 AP1AR AP1B1 AP1S3 AP3S2 APEX2 APIP APLP1 APLP2 APMAP APOL6 AR ARAP2 AREG ARF3 ARF5 ARFGEF2 ARFIP1 ARFRP1 ARG2 ARHGAP26 ARHGAP31 ARHGAP33 ARHGAP39 ARHGAP42 ARHGAP6 ARHGEF10L ARHGEF3 ARHGEF7 ARID2 ARID4B ARID5A ARID5B ARL13B ARL2BP ARL4A ARL4C ARL5C ARL6IP4 ARL6IP5 ARL8A ARMC8 ARMH3 ARRDC3 ARVCF ASAP1 ASB2 ASCL4 ASPM ASXL1 ASXL2 ATAD1 ATF1 ATF6 ATF7IP ATG16L1 ATG16L2 ATG4C ATG5 ATIC ATMIN ATOSB ATP2B1 ATP2C1 ATP7B ATXN1 ATXN7L1 AUNIP AURKC AXL AZIN2 B2M B3GNT7 B4GALT1 B4GALT2 B4GALT4 B9D2 BABAM2 BACH2 BAD BAHD1 BAZ1A BAZ2A BBC3 BBS10 BBS2 BCAS4 BCL2L1 BCOR BCS1L BHLHE41 BICC1 BICDL1 BID BIRC3 BLM BLOC1S1 BMP6 BORA BPGM BPNT2 BRAF BRD7 BRD8 BRPF3 BSDC1 BTBD9 BTK BUB1 C15orf61 C1D C2CD2 C2CD5 C2orf92 C5AR2 C8orf82 C9orf40 CABLES1 CACNA1A CACNA1H CACTIN CACYBP CADPS2 CALM2 CAMKK1 CAMTA1 CAP2 CAPN1 CARM1 CARNMT1 CASP10 CASP2 CASP7 CASZ1 CATSPERD CATSPERQ CBFB CBL CBR4 CBX2 CBX4 CCDC191 CCDC32 CCDC40 CCDC68 CCDC86 CCDC87 CCDC9 CCL20 CCL22 CCL3 CCL5 CCND1 CCND2 CCND3 CCNE1 CCNYL1 CCP110 CCR1 CCS CCSAP CCT6B CD109 CD164 CD2 CD200 CD244 CD276 CD2AP CD40 CD58 CD7 CD70 CD72 CD80 CD83 CDC14A CDC16 CDC26 CDC37 CDC42EP3 CDC5L CDCA4 CDH3 CDK1 CDK12 CDK13 CDK16 CDK20 CDK4 CDK5 CDKN2AIP CDPF1 CEBPD CEBPE CEBPG CEMIP2 CENPN CENPS CENPV CEP135 CEP152 CEP170 CEP192 CEP290 CEP43 CEP44 CEP55 CEP70 CEP83 CEP89 CEP95 CERCAM CERS2 CERS4 CETN3 CFAP91 CFAP97 CFDP1 CGAS CHCHD4 CHD4 CHD6 CHDH CHEK2 CHIC1 CHIC2 CHKA CHKB CHMP7 CHN1 CHPF2 CHST2 CIART CIC CIDEB CIITA CIMIP3 CKAP2L CLASP1 CLBA1 CLCN3 CLCN4 CLCN5 CLDN12 CLDN23 CLDN7 CLEC16A CLEC1A CLIP4 CLK2 CLN3 CLN6 CLNS1A CLOCK CLTB CMIP CMPK2 CMTR2 CNIH4 CNOT2 CNRIP1 COBL COG2 COL5A2 COL5A3 COMMD8 COMT COMTD1 COPRS COPS4 COPZ2 COQ10B COQ2 COQ5 COQ7 COQ8B COX15 COX20 CPEB2 CPLANE1 CPM CPNE2 CPNE8 CPNE9 CRBN CREB3L2 CREM CRIP2 CRLF1 CRLF3 CRLS1 CROCC CRTC1 CRTC2 CRTC3 CRY1 CRYBG1 CRYL1 CRYZ CSE1L CSF2 CSF3 CSGALNACT2 CSK CSNK1G1 CSPP1 CTBP2 CTDNEP1 CTPS2 CTSZ CTTNBP2NL CUEDC1 CUL3 CXCL1 CXCL6 CXCL8 CXXC5 CYB5R1 CYP2S1 CYP39A1 CYRIA CYTH1 CYTH3 CYTIP D2HGDH DAG1 DAPK3 DBNDD2 DBX2 DCAF12 DCAF15 DCAF17 DCLRE1A DCP2 DCSTAMP DCTD DCTN1 DCXR DDHD2 DDI2 DDX1 DDX19B DDX23 DDX39B DDX41 DDX43 DDX52 DDX59 DDX60L DEAF1 DEFB4B DENND1B DENND4A DENND4B DERL1 DESI2 DEUP1 DFFA DFFB DGKA DGUOK DHRS1 DHRS9 DHX34 DHX35 DHX57 DHX58 DIP2B DIS3L DISC1 DLAT DLG3 DLGAP1 DLGAP3 DLL4 DLX2 DMTF1 DMTN DNAAF4 DNAH10 DNAJA4 DNAJB1 DNAJB14 DNAJB4 DNAJB5 DNAJC24 DNER DNLZ DNM2 DNMT3A DNPEP DOCK10 DPAGT1 DPH3 DPP9 DR1 DRAXIN DRC3 DROSHA DTD1 DTNA DTWD1 DTX3L DUS2 DUSP10 DUSP12 DUSP19 DUSP2 DUSP4 DVL3 DYNC1LI1 DYNC1LI2 DYRK1B DYRK2 EBI3 EBPL ECD ECHDC3 ECPAS EDC3 EDEM3 EED EEF1A2 EEPD1 EGFR EGR1 EHBP1 EHD4 EIF1AX EIF2AK2 EIF2B5 EIF4EBP1 EIF5A2 ELMO2 ELMOD2 ELMOD3 ELOVL3 ELOVL4 EMC4 EMILIN1 EML1 EML4 ENDOU ENG ENOX2 ENPP2 ENTPD7 ENTR1 ENTREP3 EOMES EPAS1 EPB41L3 EPG5 EPHA4 EPHB3 EPHB4 EPS15L1 EPSTI1 ERBB2 ERBIN ERCC4 ERICH1 ERMAP ESCO1 ESYT1 ETAA1 ETFB ETS1 ETV1 ETV3 ETV4 ETV6 ETV7 EXOC3 EXOC5 EXOSC5 EXPH5 EXT1 EXTL3 FAAP24 FADS2 FAHD1 FAIM FAM107B FAM114A2 FAM117A FAM117B FAM120B FAM131A FAM135A FAM13B FAM149A FAM174C FAM177A1 FAM184B FAM3C FAM78B FAM89B FAM91A1 FANCC FANK1 FASN FAT3 FAXDC2 FBL FBRS FBXL14 FBXL18 FBXL4 FBXO11 FBXO28 FBXO33 FBXO39 FBXO42 FBXO47 FBXO7 FBXO8 FBXO9 FBXW7 FCER1A FDFT1 FEM1B FEM1C FFAR4 FGD1 FGD4 FGD5 FGFR1OP2 FHIP1A FHOD1 FHOD3 FIGNL2 FIS1 FKBP10 FKBP14 FKBP4 FKBP7 FLT1 FLT3LG FLVCR1 FLYWCH1 FN1 FNDC10 FNDC3A FNIP2 FOCAD FOXA1 FOXJ2 FOXK1 FOXM1 FOXN2 FOXO3 FPGT FRMPD4 FSCN1 FTCDNL1 FUOM FUT4 FXN FXYD6 FYCO1 FYTTD1 FZD4 FZD5 FZD8 G0S2 G2E3 G3BP1 GABPB1 GADD45B GALE GALK2 GALNT1 GALNT7 GAMT GARRE1 GATA3 GATAD2B GBA2 GBF1 GBP5 GCA GCC2 GCNT2 GCSAML GDAP2 GDPD3 GEMIN5 GEMIN7 GGA3 GGNBP2 GIN1 GIT2 GLI2 GLI3 GLTP GMPS GNA13 GNAQ GNB2 GNE GNL1 GNPTAB GOLGA1 GOLGA4 GOPC GORASP1 GPA33 GPAM GPBP1 GPC4 GPCPD1 GPR132 GPR141 GPR146 GPR171 GPR176 GPR183 GPR35 GPR83 GPS2 GPX3 GRAMD1A GRB10 GRB2 GRIK5 GRK2 GRK3 GRK6 GRPEL2 GRSF1 GSAP GSE1 GSPT1 GTF2E1 GTF2I GTF3C1 GTF3C4 GTPBP10 GTPBP6 GTPBP8 GUCD1 GUCY1A1 GUK1 HAAO HACL2 HARS2 HAUS2 HAUS3 HAVCR2 HBEGF HCFC2 HCN3 HDAC1 HDAC9 HDHD3 HEATR6 HECTD3 HELB HELLS HELZ2 HEMGN HEMK2 HERC1 HERC5 HERC6 HERPUD2 HES4 HEXD HEY1 HGH1 HGS HIC2 HIF1A HIP1R HIPK2 HIVEP1 HK1 HMGCR HMGCS1 HMOX2 HNRNPA0 HNRNPH1 HORMAD2 HOXB4 HPCAL1 HPF1 HRAS HSCB HSD11B1 HSD11B1L HSD17B12 HSD17B14 HSF2BP HSH2D HSPA1A HSPA8 HSPA9 HSPG2 HUS1 HYCC2 HYI HYPK IARS1 ICA1 ICA1L ICAM1 ICAM4 ICAM5 ICMT ID2 IDH3A IER5 IFI35 IFI44 IFI44L IFI6 IFIH1 IFIT2 IFIT3 IFITM5 IFNB1 IFNGR1 IFNLR1 IFT80 IGF1 IGSF3 IKBIP IKZF1 IL15 IL15RA IL17RB IL18BP IL18R1 IL1RAP IL1RN IL20 IL21R IL4R IL6 IL7 IMMP1L IMP4 IMPDH1 INCA1 INF2 ING2 INHBA INPP1 INPP5A INPP5D INSIG1 INSYN2A INTS14 INTS2 INTS6 IP6K1 IPO4 IPO5 IQGAP1 IRAG2 IRF1 IRF2BP2 IRF5 IRF7 IRF8 IRF9 IRGQ IRS2 ISG15 ISM2 ISOC2 ITGA1 ITGAX ITGB1 ITGB8 ITM2C ITPR3 ITPRIPL2 IZUMO1R IZUMO4 JAG1 JAG2 JKAMP JPH4 JUNB KAT2A KAT2B KATNA1 KCNAB2 KCNH4 KCNK6 KCNMB3 KCTD12 KCTD14 KCTD17 KCTD7 KDM2A KDM4A KDM5A KEAP1 KHDRBS1 KIAA0753 KIAA0825 KIAA0930 KIF13B KIF15 KIF1B KIF1C KIF20A KIF21B KIF2C KIF3B KIFBP KIRREL1 KIRREL2 KL KLF10 KLF2 KLHL13 KLHL18 KLHL20 KLHL21 KLHL25 KLHL8 KLRG1 KPNA3 KRI1 L3MBTL2 L3MBTL3 LAGE3 LAMA3 LAMA5 LAMTOR5 LAPTM4B LARP4B LARP7 LAT2 LATS2 LBH LCORL LCTL LDHA LDHB LDLRAD4 LEMD2 LEMD3 LENG9 LEPROTL1 LGALS12 LIG4 LIN52 LITAF LMBR1L LMBRD2 LMF2 LMLN LMNB2 LNPEP LOX LPAR1 LPCAT1 LPIN2 LPXN LRATD2 LRBA LRIF1 LRP12 LRPPRC LRRC57 LRRCC1 LRRFIP2 LSM14A LSP1 LSR LTA4H LTB4R LUZP1 LYPLA1 LYPLA2 LYRM1 MADD MAGIX MALT1 MAMDC2 MAML3 MAN1A1 MAN1A2 MAN2A2 MANBAL MAP1B MAP2K2 MAP2K6 MAP3K11 MAP3K14 MAP3K6 MAP3K9 MAP4K4 MAP4K5 MAP6D1 MAPK1 MAPK13 MAPK14 MAPK3 MAPKAPK2 MAPKBP1 MARCHF1 MARCHF7 MARK3 MARK4 MARS1 MARS2 MAST2 MAT2B MATCAP1 MATR3 MBD3 MBD4 MBOAT7 MCC MCCC2 MCF2L2 MCL1 MCM3 MCM4 MCRIP1 MCRIP2 MCU MDM2 MDM4 MECR MED12L MED14 MED16 MED17 MEF2D MEFV MEGF11 MEMO1 MEST METTL15 METTL9 MEX3B MEX3C MEX3D MFAP3 MFF MFNG MGAT4B MIB1 MICALL1 MICOS13 MIDEAS MIER1 MIGA2 MILR1 MINDY1 MINPP1 MKKS MKLN1 MKS1 MLKL MLLT1 MLXIP MLYCD MOB1B MOB3A MOCOS MOCS1 MOCS3 MOGS MON1B MORN1 MORN2 MORN5 MOSPD3 MOV10 MPDZ MPND MPP7 MPRIP MPV17L2 MPZL1 MRI1 MRPL10 MRPL14 MRPL39 MRPS10 MRPS18C MRPS35 MRPS7 MRPS9 MRTFA MRTFB MSC MSH2 MSN MSRB1 MT1HL1 MTA1 MTA2 MTCH1 MTCH2 MTCL2 MTF1 MTFR1L MTHFD1L MTMR1 MTMR9 MTSS1 MUL1 MUTYH MVB12A MX1 MYBPC3 MYD88 MYG1 MYH9 MYO1B MYO1C MYO1E MYO5A N4BP1 N4BP2 NAA20 NAA30 NAA40 NAB2 NADK NADK2 NAIF1 NANP NANS NAP1L1 NAPEPLD NARS1 NAV1 NBEAL1 NBN NCAPH NCBP3 NCF1 NCLN NDC1 NDC80 NDE1 NDEL1 NDRG1 NDST1 NDST2 NDUFAF3 NECAB3 NECAP1 NECAP2 NECTIN2 NEDD1 NEDD4L NEK10 NEK11 NEK3 NEK4 NEK7 NEURL3 NFATC2 NFATC3 NFE2L3 NFKBIL1 NFYB NHEJ1 NHS NIPAL1 NIPSNAP1 NIPSNAP3A NIT2 NKAP NKTR NLRC5 NLRP1 NME3 NME5 NME7 NME8 NMI NOAZFP NOC2L NOD1 NONO NOP16 NOS2 NOTCH4 NPC1 NPHS1 NPM3 NR1D2 NR4A2 NREP NRIP1 NRM NSD2 NSL1 NSUN3 NT5DC3 NTAN1 NTHL1 NTPCR NUB1 NUCB2 NUDT16 NUDT4 NUF2 NUFIP1 NUMA1 NUMB NUP35 NUP93 NUSAP1 NUTM1 NXF1 OAS1 OAS2 OAS3 OASL OAT OCEL1 ODAD1 ODC1 OGDH OGFOD3 OGG1 OLFML2B OPHN1 OPN3 OPRK1 ORC2 ORC5 ORMDL1 OSBPL1A OSBPL3 OSBPL6 OSBPL8 OSGEP OSGIN1 OSGIN2 OTULIN OTULINL OVCA2 P2RY10 P2RY13 P2RY14 P2RY2 P2RY8 P4HA2 PACRGL PAK1 PAK2 PAK4 PALLD PALM2AKAP2 PANX1 PAPSS1 PAQR5 PAQR7 PARP12 PARP14 PARP15 PARP9 PATJ PATL2 PAX2 PBX3 PCDHAC2 PCK2 PCM1 PCMTD1 PCNX4 PCSK7 PCYT1A PDCD1 PDCD1LG2 PDCD5 PDCD6 PDCL3 PDE3A PDE7A PDE7B PDE8A PDGFRB PDHX PDLIM4 PDP1 PDP2 PDPK1 PDPR PDRG1 PDS5A PDS5B PECAM1 PECR PEMT PER3 PEX11G PEX13 PEX14 PEX2 PEX6 PFKL PGAP1 PGD PGLS PGM1 PGRMC2 PGS1 PHACTR2 PHF11 PHF14 PHF2 PHF6 PHF8 PHKA2 PHLDB1 PHOSPHO2 PHTF2 PI4KB PIAS3 PIBF1 PICALM PIGA PIGV PIGY PIH1D2 PIK3AP1 PIK3C3 PIK3CA PIK3CB PIK3R3 PIK3R4 PIKFYVE PIM1 PIM2 PIN1 PITHD1 PITPNA PITPNM2 PITRM1 PJA2 PKD1 PKMYT1 PKN2 PKNOX1 PKP2 PKP4 PLAGL2 PLAU PLCG1 PLCL2 PLD1 PLD4 PLEK PLEK2 PLEKHA1 PLEKHA3 PLEKHA8 PLEKHG2 PLEKHG3 PLEKHG5 PLEKHM3 PLEKHN1 PLEKHO2 PLPBP PLPP6 PLXNA1 PML PMS1 PNKD POC5 POFUT1 POGLUT1 POLD3 POLE POLG2 POLI POLL POLM POLR1A POLR2I POLR3F POLRMT POT1 PPA2 PPARD PPFIA3 PPFIBP2 PPM1A PPM1K PPP1CB PPP1CC PPP1R12C PPP1R14B PPP1R18 PPP1R21 PPP1R37 PPP1R3B PPP1R3D PPP1R9A PPP1R9B PPP2R2B PPP2R3A PPP2R5A PPP2R5B PPP2R5E PPP6R1 PPP6R3 PPTC7 PQBP1 PRAG1 PRC1 PRCC PRDX4 PREB PRELID1 PRELID2 PREPL PREX1 PRICKLE3 PRKAB2 PRKACA PRKAR1A PRKCD PRKCI PRMT1 PROM1 PRORP PROSER2 PRPF3 PRPF40A PRPF6 PRR14 PRR15L PRR16 PRR5L PRR7 PRRC2C PRRG4 PRSS36 PSMA6 PSMB10 PSMB8 PSMB9 PSMD9 PSME2 PSME4 PSPC1 PSPH PSTPIP2 PTAR1 PTCH1 PTDSS2 PTGER4 PTGES2 PTGFRN PTGR3 PTH1R PTH2R PTPA PTPMT1 PTPN1 PTPN22 PTPN4 PTPN9 PTPRH PUDP PURA PUS10 PUS7 PWWP2B PWWP3A PXK PYGB PYM1 PYROXD1 QARS1 QRICH1 QSER1 QTMAN R3HDM1 RAB11FIP1 RAB12 RAB24 RAB27B RAB2B RAB33B RAB35 RAB40C RAB4A RAB5A RAB5IF RAB6A RAB7B RAB8B RABEPK RABIF RACGAP1 RAD54B RAD9A RALGAPA1 RALGAPB RAN RANBP10 RANBP3L RAP1A RAP1GAP2 RAP2B RAPGEF3 RARA RASA1 RASEF RASGEF1A RASGRP2 RASGRP3 RASSF10 RASSF3 RASSF4 RASSF5 RAX RBBP7 RBBP8 RBM12 RBM34 RBM38 RBM43 RBM6 RBMS2 RBMX RBSN RC3H1 RCC1 RCL1 RCN3 RDH11 REC8 REL RELB RELCH RELL1 RER1 RESF1 REST RETREG3 REV3L RFC4 RFC5 RFNG RFTN2 RFX2 RFX5 RFXAP RGL2 RGMB RGS1 RGS12 RGS14 RHBDD1 RHOB RHOBTB2 RHOF RHOG RHOH RHOT1 RIBC1 RIC1 RIF1 RIGI RIMKLB RIN2 RIN3 RIOX2 RIPK2 RMC1 RNASEL RND1 RNF139 RNF141 RNF144B RNF157 RNF169 RNF19B RNF213 RNF215 RNF216 RNF217 RNF24 RNF26 RNF40 RNF41 RNF5 RNF6 RORA RP2 RPAIN RPGRIP1L RPL13A RPL22L1 RPL4 RPS6KA1 RREB1 RRM2B RSAD2 RSRP1 RTF2 RTN1 RTN2 RTP4 RUNX1 RUNX2 RUSC1 RWDD4 RYR1 RYR2 S100PBP S1PR5 SACK1D SACK1G SAFB SAFB2 SAMD4B SAMD8 SAMD9 SAMD9L SAMSN1 SAMTOR SAP30 SARM1 SARS1 SASH1 SAT1 SBDS SBF2 SBNO2 SCAMP4 SCARB1 SCLT1 SCMH1 SDAD1 SDCBP SDCCAG8 SEC14L1 SEC22A SEC22C SEC23IP SEC24B SELE SELENOO SELP SEMA7A SEPTIN11 SEPTIN7 SERGEF SERINC5 SERPINB8 SERPINB9 SERPINE2 SESN2 SESN3 SETBP1 SETD9 SETX SEZ6L2 SF1 SFMBT1 SFMBT2 SFXN2 SFXN4 SGCB SGIP1 SGK1 SGMS1 SGO1 SGSH SH2B1 SH2B3 SH2D1B SH2D2A SH2D3C SH3BP4 SH3BP5 SH3KBP1 SH3TC1 SHE SHFL SHISA8 SHMT1 SHMT2 SHQ1 SIGLEC1 SIGMAR1 SIN3A SIRAL2 SIRPB2 SKI SKIL SLAMF1 SLAMF7 SLBP SLC11A2 SLC12A4 SLC12A6 SLC16A6 SLC16A7 SLC16A9 SLC17A5 SLC17A9 SLC19A1 SLC19A2 SLC1A2 SLC1A5 SLC20A1 SLC22A23 SLC23A2 SLC25A14 SLC25A20 SLC25A22 SLC25A33 SLC25A36 SLC25A39 SLC25A45 SLC26A11 SLC27A6 SLC2A6 SLC2A9 SLC30A1 SLC33A2 SLC35D4 SLC35E3 SLC36A4 SLC37A1 SLC38A7 SLC39A14 SLC39A9 SLC41A2 SLC43A2 SLC45A3 SLC4A9 SLC5A6 SLC60A2 SLC6A6 SLC71A2 SLC9A8 SLF1 SLFN5 SLIT3 SLK SLX4 SLX9 SMAD1 SMAD6 SMAD7 SMAP1 SMARCA4 SMARCB1 SMARCD2 SMC6 SMIM1 SMIM15 SMS SMURF1 SNAPC1 SNAPC3 SNUPN SNX13 SNX15 SNX18 SNX19 SNX29 SNX30 SNX4 SNX7 SNX8 SNX9 SOCS2 SOCS3 SOD2 SORD SOWAHB SOWAHC SOWAHD SOX13 SP110 SP3 SP4 SPAG4 SPAG5 SPAG6 SPAG9 SPARCL1 SPATA2L SPATA33 SPATS2 SPHK2 SPI1 SPICE1 SPIDR SPINDOC SPOP SPOPL SPRED1 SPRYD7 SPSB2 SPSB4 SPTB SPTBN4 SPTLC2 SPTSSA SPX SQLE SRD5A1 SRF SRGAP1 SRM SRP19 SRPRB SSH2 SSH3 ST18 ST3GAL1 ST6GAL1 ST6GALNAC4 ST6GALNAC6 ST8SIA4 STAG1 STAM STAMBP STAP2 STARD4 STAT3 STAT5A STAT5B STAU1 STC2 STK10 STK11 STK17B STK24 STK25 STK35 STK38 STK4 STRIP1 STRN4 STT3B STX10 STX11 STX16 STX18 STX2 STX5 SUFU SULT1C4 SUMO3 SUPT20H SV2C SVIL SWAP70 SYK SYN1 SYNGAP1 SYNGR2 SYNJ1 SYNJ2 SYNJ2BP SYNM SYNRG SYT5 SYTL2 TAB2 TACC1 TAF12 TAF13 TAF1A TAMM41 TANC1 TANC2 TAP1 TARBP2 TARDBP TARS1 TASP1 TAX1BP1 TAX1BP3 TBC1D10A TBC1D10B TBC1D4 TBC1D7 TBCK TBPL1 TBX1 TCEA3 TCF12 TCF3 TCF4 TCHP TCTN1 TCTN2 TCTN3 TDRD3 TDRD5 TECR TEF TEK TENT4A TENT4B TENT5C TEPSIN TET2 TET3 TFAM TFDP1 TFDP2 TFG TFPI2 TGDS TGFBR1 THADA THAP2 THAP5 THAP6 THNSL1 THSD4 THUMPD3 TIAM1 TICRR TIGD2 TIGD6 TIMCC TIMELESS TIMM13 TIMM21 TIMP1 TIMP2 TLE3 TLE4 TLR3 TLR5 TLR7 TLR8 TM2D3 TM6SF1 TMCC1 TMED4 TMEM106A TMEM106C TMEM120A TMEM120B TMEM131 TMEM131L TMEM135 TMEM141 TMEM161A TMEM161B TMEM168 TMEM18 TMEM200B TMEM209 TMEM216 TMEM219 TMEM229B TMEM231 TMEM245 TMEM26 TMEM268 TMEM41A TMEM54 TMEM63B TMEM91 TMEM97 TMPRSS13 TNFAIP2 TNFRSF18 TNFRSF8 TNFSF10 TNFSF13B TNFSF8 TNFSF9 TNIP1 TNIP3 TNKS TNN TNNI2 TNNT1 TNPO1 TNRC18 TNRC6A TNRC6B TNS3 TOB1 TOM1L2 TOX4 TP53BP1 TRABD TRAF3IP2 TRAF3IP3 TRAF6 TRAFD1 TRAM1L1 TRAM2 TRANK1 TRAPPC12 TRAPPC3 TREM2 TRERF1 TRIM14 TRIM17 TRIM22 TRIM25 TRIM32 TRIM35 TRIM36 TRIM47 TRIM56 TRIM69 TRIP10 TRMT1 TRMT5 TRMT61B TRNT1 TRUB1 TSC22D1 TSFM TSKS TSPAN15 TSPEAR TSR2 TTC12 TTC21A TTC28 TTC3 TTC39A TTC5 TTC7A TTK TTL TTLL5 TTPAL TTYH3 TUBB TUBB6 TUBGCP3 TUSC2 TUT7 TWIST1 TXLNB TXNIP TXNL4A TXNRD2 TYRO3 TYSND1 U2SURP UACA UBA3 UBE2D1 UBE2H UBE2I UBE2L6 UBE2Q2 UBE2Z UBE3A UBE4B UBN1 UBN2 UBP1 UBQLN4 UBR5 UBXN2B UCHL5 UHRF2 ULK1 UQCC2 URB1 URI1 URM1 USE1 USF2 USF3 USP1 USP19 USP20 USP24 USP42 USP9X USPL1 UTP6 UTRN VARS1 VAT1 VCF1 VEGFA VEPH1 VGF VGLL2 VPS11 VPS26C VPS33B VPS45 VPS53 VSIG1 VWA8 WARS1 WASHC5 WBP1L WDR12 WDR19 WDR26 WDR31 WDR33 WDR37 WDR45 WDR73 WDR74 WDR82 WDR83 WDR90 WNT10B WNT8A WRAP53 WWC2 XAF1 XBP1 XIAP XPO1 XPO4 XPOT XPR1 XRCC4 XYLT1 XYLT2 YARS1 YBEY YIPF2 YIPF5 YJU2B YPEL2 YTHDC2 ZBED5 ZBED8 ZBP1 ZBTB10 ZBTB20 ZBTB32 ZBTB33 ZBTB37 ZBTB38 ZBTB44 ZBTB45 ZBTB8A ZC2HC1C ZC3H12C ZC3H12D ZC3H18 ZC3H7B ZC3HAV1 ZCCHC10 ZCCHC2 ZCCHC3 ZCCHC4 ZCCHC9 ZDHHC5 ZEB1 ZFAND3 ZFAT ZFHX3 ZFP3 ZFP36L1 ZFP92 ZFR ZFR2 ZFTA ZFX ZFYVE16 ZFYVE21 ZFYVE9 ZKSCAN1 ZKSCAN2 ZKSCAN5 ZMYM1 ZMYND8 ZNF133 ZNF184 ZNF2 ZNF213 ZNF236 ZNF26 ZNF276 ZNF318 ZNF319 ZNF326 ZNF335 ZNF365 ZNF397 ZNF404 ZNF41 ZNF432 ZNF438 ZNF445 ZNF449 ZNF451 ZNF521 ZNF543 ZNF551 ZNF598 ZNF613 ZNF618 ZNF620 ZNF638 ZNF639 ZNF644 ZNF696 ZNF706 ZNF775 ZNF793 ZNF81 ZNF839 ZNFX1 ZNHIT6 ZNRF1 ZPR1 ZSCAN16 ZSWIM6 ZWILCH ZXDC ZYG11B ZZEF1
